Gene lists read by software from the paper's tables and supplementary files (Rummagene). Names were converted to human gene symbols, whatever the organism studied; row order is not kept.

Genes (110): ACRBP, ACTL8, ADAM2, ADAM29, AKAP3, AKAP4, ANKRD45, ARMC3, ARX, ATAD2, BRDT, CABYR, CAGE1, CALR3, CBLL2, CCDC110, CCDC33, CCDC62, CEP290, CEP55, CIMAP1A, CNOT9, COX6B2, CPXCR1, CSAG1, CT45A1, CT55, CTAGE1, CTCFL, CTNNA2, DCAF12, DDX43, DDX53, DKKL1, DPPA2, ELOVL4, EPPIN, FAM133A, FATE1, FBXO39, FMR1NB, FTHL17, GPAT2, GPATCH2, HORMAD1, HSPB9, IGSF11, IHO1, KIF2C, LDHC, LEMD1, LIPI, LUZP4, LY6K, LYPD6B, MAEL, MAGEC1, MAGEC2, MORC1, NLRP4, NOL4, NXF2, ODF1, ODF2, ODF4, OIP5, OTOA, PAGE5, PASD1, PBK, PIWIL2, PLAC1, PRAME, PRSS54, PTPN20, RBM46, RGS22, ROPN1, SAGE1, SEMG1, SLCO6A1, SPA17, SPACA3, SPAG1, SPAG17, SPAG4, SPAG6, SPAG8, SPAG9, SPATA19, SPEF2, SPMAP2, SPO11, SYCE1, SYCP1, TAF7L, TDRD1, TENT5D, TEX101, TEX14, TEX15, TFDP3, TMEM108, TPTE, TSGA10, TSPY1, TSSK6, TTK, TULP2, ZNF165
Column: 105108.f1.xls-Characteristics_of_CT_genes-Gene_family
Caption: Supplement materials can be found in Excel file. Data in this file divided into three sheets. The first contains information about gene families, gene common names, chromosomes positions and novelty of all Cancer testis genes that we were able to find in ENSEMBL database. Second is a list of CT gene names and their ENSEMBL id's. And third is a list of all CT genes that were presented in CT database but we were failed to find them in ENSEMBL database  Click here for additional data file

Genes (197): ACRBP, ACTL8, ADAM2, ADAM29, AKAP3, AKAP4, ANKRD45, ARMC3, ARX, ATAD2, BLTP2, BRDT, CABYR, CAGE1, CALR3, CBLL2, CCDC110, CCDC33, CCDC62, CEP290, CEP55, CIMAP1A, CNOT9, COX6B2, CPXCR1, CRISP2, CSAG2, CT45A1, CT45A2, CT45A3, CT45A5, CT45A6, CT47A1, CT47A10, CT47A11, CT47A2, CT47A3, CT47A4, CT47A5, CT47A6, CT47A7, CT47A8, CT47A9, CT47B1, CT55, CTAG1A, CTAG1B, CTAGE1, CTCFL, CTNNA2, DCAF12, DDX43, DDX53, DKKL1, DPPA2, ELOVL4, EPPIN, FAM133A, FATE1, FBXO39, FMR1NB, FTHL17, GAGE1, GAGE12C, GAGE12D, GAGE12E, GAGE12F, GAGE12G, GAGE12H, GAGE12I, GAGE12J, GAGE13, GAGE2A, GPAT2, GPATCH2, HORMAD1, HSPB9, IGSF11, IHO1, IL13RA2, KIF2C, KNL1, LDHC, LEMD1, LIPI, LUZP4, LY6K, MAEL, MAGEA1, MAGEA10, MAGEA11, MAGEA12, MAGEA2, MAGEA2B, MAGEA3, MAGEA4, MAGEA6, MAGEA8, MAGEA9, MAGEB1, MAGEB2, MAGEB3, MAGEB4, MAGEB5, MAGEB6, MAGEC1, MAGEC2, MIA2, MORC1, NLRP4, NOL4, NUF2, NXF2, NXF2B, ODF1, ODF2, ODF4, OIP5, OTOA, PAGE1, PAGE2B, PAGE4, PAGE5, PASD1, PBK, PIWIL2, PLAC1, POTEA, POTEB, POTEC, POTED, POTEE, POTEG, POTEH, PRAME, PRM2, PRSS54, PTPN20, RBM46, REC114, RGS22, ROPN1, SAGE1, SEMG1, SLCO6A1, SPA17, SPACA3, SPAG1, SPAG17, SPAG4, SPAG6, SPAG8, SPAG9, SPANXA1, SPANXA2, SPANXB1, SPANXC, SPANXD, SPANXN2, SPANXN3, SPANXN4, SPANXN5, SPATA19, SPEF2, SPMAP2, SPO11, SSX1, SSX2, SSX4, SSX4B, SSX5, SYCE1, SYCP1, TAF7L, TDRD1, TDRD6, TENT5D, TEX101, TEX14, TEX15, TFDP3, TMEFF1, TMEFF2, TMEM108, TPTE, TSGA10, TSPY2, TSPY3, TSSK6, TTK, TULP2, XAGE1A, XAGE1B, XAGE2, XAGE3, XAGE5, ZNF165
Column: 105108.f1.xls-Characteristics_of_CT_genes-Gene_Symbol

Genes (199): ACRBP, ACTL8, ADAM2, ADAM20, ADAM21, ADAM22, ADAM23, ADAM28, ADAM29, AKAP3, AKAP4, ANKRD45, ARMC3, ARX, ATAD2, ATAD2B, BAGE4, BLTP2, BRDT, CABYR, CAGE1, CALR3, CCDC110, CCDC33, CCDC62, CEP290, CEP55, CIMAP1A, CIMAP1C, CIMAP1D, CNOT9, COX6B2, CPXCR1, CRISP2, CT45A1, CT45A2, CT45A6, CT47A1, CT47A10, CT47A11, CT47A12, CT47A2, CT47A3, CT47A4, CT47A5, CT47A6, CT47A7, CT47A8, CT47A9, CT47B1, CT55, CTAG1B, CTAG2, CTCFL, CTNNA2, DCAF12, DDX43, DDX5, DKKL1, DPPA2, ELOVL4, EPPIN, FATE1, FMR1NB, FTHL17, GAGE1, GAGE10, GAGE12C, GAGE12D, GAGE12E, GAGE12F, GAGE12G, GAGE12H, GAGE12I, GAGE12J, GAGE13, GAGE2A, GAGE4, GPAT2, GPATCH2, HORMAD1, HSPB9, IGSF11, IHO1, IL13RA2, IMP3, KIF20B, KNL1, LDHC, LEMD1, LIPI, LUZP4, LY6K, MAEL, MAGEA1, MAGEA10, MAGEA11, MAGEA12, MAGEA2, MAGEA2B, MAGEA3, MAGEA4, MAGEA6, MAGEA8, MAGEA9, MAGEA9B, MAGEB1, MAGEB10, MAGEB16, MAGEB17, MAGEB18, MAGEB2, MAGEB3, MAGEB4, MAGEB5, MAGEB6, MAGEC1, MAGEC2, MIA2, MORC1, MPHOSPH10, NLRP4, NOL4, NXF2, NXF2B, ODF1, ODF2, ODF2L, ODF4, OIP5, OTOA, PAGE1, PAGE2, PAGE2B, PAGE4, PAGE5, PBK, PIWIL2, PLAC1, POTED, POTEE, POTEG, PRAMEF1, PRAMEF11, PRM2, PRSS54, PTPN20, RBM46, ROPN1, ROPN1B, ROPN1L, SAGE1, SLCO6A1, SPA17, SPACA3, SPAG4, SPAG9, SPANXA2, SPANXB1, SPANXC, SPANXD, SPANXN1, SPANXN3, SPANXN4, SPANXN5, SPATA19, SPEF2, SPMAP2, SPO11, SSX1, SSX2B, SSX3, SSX4B, SSX5, SUN5, SYCE1, SYCE1L, SYCP1, TAF7L, TDRD6, TEX101, TEX14, TEX15, TEX38, TMEFF1, TMEFF2, TMEM108, TPTE, TPTE2, TSGA10, TSSK6, TTK, TULP2, XAGE1A, XAGE1B, XAGE2, XAGE3, XAGE5, ZNF165
Column: 105108.f1.xls-Ensembl_ID_for_CT_genes-Associated_Gene_Name

Genes (188): ACRBP, ACTL8, ADAM2, ADAM20, ADAM21, ADAM22, ADAM23, ADAM28, ADAM29, AKAP3, AKAP4, ANKRD45, ARMC3, ARX, ATAD2, ATAD2B, BLTP2, BRDT, CABYR, CAGE1, CCDC110, CCDC33, CCDC62, CEP290, CEP55, CIMAP1A, CIMAP1C, CIMAP1D, CNOT9, COX6B2, CPXCR1, CRISP2, CRISP3, CT45A5, CT47A1, CT47A10, CT47A11, CT47A12, CT47A2, CT47A3, CT47A4, CT47A5, CT47A6, CT47A7, CT47A8, CT47A9, CT47B1, CT55, CTAG1B, CTAG2, CTCFL, CTNNA2, DCAF12, DDX43, DDX53, DKKL1, DPPA2, ELOVL4, EPPIN, EPPIN-WFDC6, FATE1, FMR1NB, FTHL17, GAGE1, GAGE10, GAGE12C, GAGE12D, GAGE12E, GAGE12F, GAGE12G, GAGE12H, GAGE12J, GAGE2A, GPAT2, GPATCH2, HORMAD1, IGSF11, IHO1, IL13RA2, IMP3, KIF20B, KNL1, LDHC, LEMD1, LIPI, LUZP4, LY6K, MAEL, MAGEA1, MAGEA10, MAGEA11, MAGEA12, MAGEA2B, MAGEA3, MAGEA4, MAGEA6, MAGEA8, MAGEA9, MAGEB1, MAGEB10, MAGEB16, MAGEB17, MAGEB18, MAGEB2, MAGEB3, MAGEB4, MAGEB5, MAGEB6, MAGEC1, MAGEC2, MIA2, MORC1, MPHOSPH10, NLRP4, NOL4, ODF1, ODF2, ODF2L, ODF4, OIP5, OTOA, PAGE1, PAGE2, PAGE2B, PAGE4, PAGE5, PASD1, PBK, PIWIL2, PLAC1, POTED, POTEE, POTEG, POTEM, PRAMEF1, PRM2, PRSS54, PTPN20, RBM46, ROPN1, ROPN1B, ROPN1L, SAGE1, SLCO6A1, SPA17, SPACA3, SPAG4, SPAG9, SPANXA2, SPANXB1, SPANXC, SPANXD, SPANXN1, SPANXN3, SPANXN4, SPANXN5, SPATA19, SPEF2, SPMAP2, SPO11, SSX1, SSX2, SSX3, SSX5, SUN5, SYCE1, SYCE1L, SYCP1, TAF7L, TDRD6, TEX101, TEX14, TEX15, TEX38, TMEFF1, TMEFF2, TMEM108, TPTE2, TSGA10, TSSK6, TTK, TULP2, XAGE1A, XAGE1B, XAGE2, XAGE3, XAGE5, ZNF165
Column: 105108.f1.xls-Ensembl_ID_for_CT_genes-Ensembl_Gene_ID

Genes (25): BAGE, BAGE3, BAGE4, BAGE5, CSAG1, CTAG2, CTAGE1, GAGE12B, GAGE4, GAGE5, GAGE6, GAGE7, GAGE8, KDM5B, KIF20B, MAGEC3, PAGE2, PAGE3, PAGE5, PRM1, PRSS50, RNF17, SPANXN1, SSX3, SSX7
Column: 105108.f1.xls-CT_genes_not_in_Homologene-Gene_Symbol

Paper: PMC3652184
